Source: Rummagene, which extracts columns of genes from supplementary tables. Genes are given as human symbols even where the study used another organism, and not in the table's order.

Genes (1007): SERPINA1, CCDC38, SAMM50, CFD, ADGRL2, GLI3, TTC13, GID8, TAS1R3, RBL2, FGG, PDE6B, AZU1, MRPL43, OSBPL1A, ANKRD24, USP4, FHOD1, RNASE3, S100A6, APOB, CCN3, KCP, WNT7B, ZNF7, ZNF548, APOL1, PKM, METAP2, CYP11B1, ARPC5, BCAR1, TAGLN2, TTLL5, TMEM121, JCHAIN, TLNRD1, CHST11, INTS5, BST1, NEO1, KLHL10, FLNA, THOC7, BBS10, REPS1, MCM3AP, HBA1, C1QTNF3, CDKAL1, CCDC6, PROCR, NKX2-2, SLC12A4, MTERF1, RIC8A, SH3BGRL3, TFR2, GRIN1, CALB1, CIMAP2, PDP1, SH3TC1, COPS3, B4GAT1, KDM1B, KIAA0408, CNNM4, EFR3B, GSTO1, LIG1, BMP3, RPL3, IFFO1, HGFAC, FMNL2, TXNL4B, TIGD4, RNH1, SACK1H, FCGBP, SELL, NUDT16, COL4A2, PUM3, BLTP3A, SCG3, ZNF185, MPZL3, F3, HDC, HACD3, MIB1, SEPTIN9, ZXDC, ZNF787, ANKEF1, S100P, LBP, SKIC2, ZNF587, PSMD12, PDRG1, RGPD2, SERPING1, SPRTN, IL1R1, KCNQ2, L3MBTL1, PTPRN2, TUBA1B, GPRASP3, IFI30, C1QC, DEFA3, FUBP1, ACSBG2, HNRNPC, FANCD2, NPHP4, GM2A, MYOT, TTLL3, BMP1, EXOC1, KMO, RHOBTB2, ADNP, ERCC6L, CTNNA2, P4HB, C4A, DHRS7B, PDP2, UFL1, FCGR3A, CD44, NUP214, DCBLD2, FAM120B, MSN, LGALS3BP, NTMT2, CORO1A, TUFM, GCA, SIRT3, NAP1L1, GOLM1, DGKA, SEC24C, PTPRN, SEZ6L, GSTP1, FRMPD1, SACK1A, BTAF1, MICU2, KLC1, CACNA2D4, UNC13A, VGF, KCNS2, CYP7A1, EPHA7, HMGB2, MICAL1, OLFM4, DOK5, CLEC16A, JMJD7, PHF20, LSAMP, POLG, MRM3, MIER1, KLHL5, ARPC4, PLIN2, INTS6, RNF212B, PUM1, CPB1, PNLDC1, ERC2, SPP1, S100A9, KAT5, MMP12, NRDE2, SOD3, SELE, SLC26A5, MYRIP, C1S, SMPD3, PENK, PPIA, RPRD1B, TKTL2, EIF2S3, CPE, FN1, ITIH1, LILRA3, CAP1, RUNDC3B, NPTX1, NDST2, HSP90B1, SERPINB1, ARL6IP4, TECR, SDF4, IP6K3, HP, LDB3, MMAA, SIRPA, SCN3A, PDILT, MYOD1, CRISP3, ECRG4, ACTN1, PPFIA1, MIF, STARD6, TNFRSF8, PRDM8, ADAM20, BECN1, GSAP, ZNF266, BCAN, ZNF792, SRPK2, RXRA, CMPK2, SMYD3, SDAD1, FGD4, PFN1, PHEX, PRDX2, KIF20A, C8G, CFAP184, VCP, ARG1, RELCH, MYL12A, WNT2, PLXNA1, SERPINA7, DAG1, ANKMY1, ZNF140, UBXN7, DNAAF1, SPINT1, TAGAP, SLCO6A1, MAP2K7, LRP3, STAT4, FGFR3, CSF2RB, RANBP1, IGF2, MAT2B, RECQL, GPRC6A, CST4, ANXA1, M1AP, ODAD3, PUS7, HSPE1, RGL1, PTPRO, ETFDH, DCTPP1, KLB, ARPC3, ADCY7, TF, GBA3, ISLR, CLCNKB, CD5L, CCDC80, VWF, ATP5F1A, RC3H2, NPAT, RAB11FIP1, AK2, CHL1, TPTE, SPARCL1, TTR, RBP4, ITIH3, PKD2L1, H4C9, CYFIP1, C6orf163, CAB39, TMEM132A, YWHAZ, TIMP2, PAPOLG, MAP3K10, FAM120A, DAB1, CD93, CLEC3B, DHTKD1, TYW1B, BEND7, CYCS, PDIA3, NAMPT, RALGAPA2, SERPINB10, DNM2, HTT, SOD1, DDX17, RABL6, GPANK1, SND1, PAPLN, SPATA20, VWCE, SCN4A, TLK1, PEBP1, IQSEC3, DSC3, CLK4, DCLRE1A, BASP1, TRAPPC8, LMF2, BORCS6, NID1, PPP1R26, EFHC1, ARHGAP26, CARD14, CLIC1, PAX6, KCTD19, KPRP, PSD2, CDC16, TONSL, FGB, GASK1B, PSMD3, MOCS1, ITIH4, OIT3, LSP1, CAT, IKBKE, MEIOC, HPSE, KRIT1, IER2, STAC, SUPV3L1, SKAP1, ARHGAP42, AIF1, SH3BGRL, HSPA1A, HDAC3, STOX2, ITGB2, ERVV-2, SLC38A10, RPLP2, ZNF300, SNX1, RBM11, CSF1R, PAM, DGKK, AEBP1, SYBU, NRIP1, GCFC2, WDR33, PTPRC, COL11A2, COTL1, APOD, RNASE1, DKK3, CDH22, GPI, ZNF710, MCAM, STUB1, KIFC3, MTMR1, CNDP1, CPN2, ZNF583, GRM1, KCTD16, FAM222B, SERPINA3, SMO, LDHB, EZR, RAB17, CADM2, HDAC1, ARRB1, CASK, CST3, ARHGDIA, NRCAM, NOMO1, GUCY2F, COL6A6, RTL10, KDM8, MCM5, TXNDC11, LDLR, MMP8, HDAC4, LOC101059915, PDZRN4, PLCD1, FRA10AC1, GSN, CASP8, PTMA, CFL1, STXBP5, NELL2, VCAN, ZCCHC8, GABRE, GAD1, PI16, ZNF704, MBD4, TDP1, CTSG, ZNF232, KARS1, LARGE2, EEF2, B4GALT5, AREL1, CLU, MAPK12, PLEKHH3, ALDOA, MVP, ECM1, VCPIP1, CLMN, XRCC1, CD59, NISCH, SMARCE1, MATN2, TPM4, GTPBP4, DCLK1, NME8, ACBD5, WFIKKN2, MYH7, RORC, AP3B2, ATG2A, SPMIP10, CAPN13, SERPIND1, LIG4, WFDC2, LMAN2, UNC79, ZNF839, ARCN1, PRTN3, RASEF, APLP2, TRPC4, LY6H, HMGB1, TECPR2, PGLYRP1, NCAN, OGFOD3, RPAP2, CCN1, ABCF2, ABCC9, APOE, SOD2, TXLNB, DCP2, ERVFC1, CDR2, PPP6R1, NUP160, REV1, FABP5, COPB2, BCAM, ACTN4, ANXA6, C4BPA, CILK1, BTBD1, EPB41L1, FBXW10B, STK3, AP4E1, LYNX1, ZNF557, SHISA6, HNRNPA2B1, HSPA8, TBC1D13, ZBTB1, FMN2, FXR1, IQCC, SPARC, ZC3H14, DACT2, GAL3ST2, CD14, PTCHD3, PAPPA2, DAZAP1, ELP3, SUSD4, NUF2, CADM4, AXL, TIGD2, OXSR1, BEND4, GLRB, ERAP2, SEPHS2, LAS1L, TPST2, CHGA, SSX2IP, LGALS1, TMC7, OPCML, NCK2, EPHA4, KDM4B, PGBD3, APLP1, SIK3, ZNF519, APBB1IP, PPP4R3B, KDM6B, NOP56, PNKP, EFEMP1, GDI2, POLB, GATAD2B, CAPZA1, BTBD17, AP2B1, ALK, NUTM2A, KIAA1755, CTU1, CD177, WBP4, MRTFB, E2F8, RETN, BCL6B, RYK, SLIT3, ZNF347, ITGA2, DEDD2, TFDP1, MALRD1, TUT1, SIPA1L2, ADCY10, HIC2, SCML2, PCSK1N, INSRR, SCG5, IGFBP6, TIMP1, IRF3, PIWIL4, NPDC1, GRIN3A, MLYCD, BCAS1, PRDX1, FAM76B, APP, PCK2, JPH1, MFGE8, FPGS, PIGO, RSPH10B, COL8A1, RPP38, IRS2, IQGAP1, LRRC8A, MEPE, SLC14A2, PNP, PRDX5, SHLD2, SKIDA1, ALKBH1, PLK2, PTDSS2, CDH13, SNTB1, GRB2, EIF3J, RLIG1, IGFBP4, S100A12, ZP1, URB2, LCN2, CSPG5, JADE2, NCKAP1L, PGAM1, SCG2, STK10, YWHAG, PGD, GRK2, CUZD1, G6PD, PRAMEF10, PRICKLE1, MAK16, UGT2B17, MMP9, C6, EPHB6, CLTCL1, CIB2, LCP1, NSUN4, ADAM22, RYR2, H3C14, CFTR, PDIA4, CAPG, VLDLR, TPM3, ZCCHC7, ZYX, WDR44, RUFY1, COL6A3, MMP2, ARHGEF7, HPR, EEF1G, NLRP2, IL6, GAPDH, CANX, RHBDF1, SLC4A2, ALDOC, GUCY1B1, ACTR2, NPTXR, SLC7A13, CPSF3, KIAA1549, PPIB, BAHD1, CADM3, EFHD2, APCDD1L, POGLUT2, MMRN2, CDAN1, GBP4, SCRG1, FRMD7, ELP1, USP22, FOXQ1, ITGAM, PNPO, TIAM1, WDR93, SPHKAP, CNTN4, TBC1D12, ZFP3, KLK6, LRR1, FERMT3, LHX4, FAM3C, INO80D, MYH9, CCDC102B, TM9SF4, MYT1, PLAUR, ASGR2, FYN, AIG1, HCFC2, PRDM1, MCOLN3, CCPG1, TRPV5, LVRN, ZNF493, NCAM1, ACMSD, MED1, DCTN1, GPC1, CALCOCO1, TEK, TRIP10, REL, COP1, FAM117B, DZIP3, RIPK1, POF1B, SNED1, CNGA3, HSPA5, CADM1, MPO, FBXL14, TRPA1, AMPD2, IKZF4, SLC26A4, ARHGAP18, GTF2IRD2B, PCNX1, PLBD1, RNPEP, CD101, ENPP2, PRICKLE2, TCAIM, HNRNPA1, S100A4, TBC1D22A, PLXDC2, GTPBP8, PRICKLE3, CAMP, PIK3IP1, CGREF1, SLC2A11, RHPN1, TXNRD1, NCAM2, TNNI2, CPB2, MAS1L, BCORL1, AFAP1, PCCB, VIT, ACTR3, ZNF749, C1orf94, BIN3, ZNF619, IGFBP7, ZNF263, ENO1, BPI, NPAS3, FGA, S100A11, HKDC1, PRKCD, ARMCX3, OGN, GARIN3, ERN1, PAQR9, CHRNA2, GEMIN4, LRRC40, IGFBP2, CYP1A2, STEAP4, TRIM34, PRNP, ANTXR1, DDX51, CHGB, KREMEN1, SERPINB8, KLHL1, HERC4, PRDX6, ATP2C2, DSP, SAA4, SRPRA, RIC1, LZTS2, FAM174A, FSD2, CLEC4M, ZNF71, WDR19, DCAF11, WDR13, RBBP5, MFSD6L, ACSF3, CPQ, MTMR2, FARS2, PCDHGA5, PCARE, ZNF160, B2M, PSMB8, LAMP2, LRBA, PIAS3, RBM20, HMGN2, LRRC2, COL4A1, CDH2, TALDO1, MAST3, GATAD2A, CHI3L2, ARID1B, GLUD1, TEX13C, CCDC14, FBXL7, ULK3, TTC7B, WWC3, COL1A1, SLC34A3, FCN3, DUS4L, GSE1, CNTNAP1, SLC46A3, CYRIB, NTM, SLC4A5, ANXA3, OPHN1, ABCC6, TAB2, ADM, SANBR, MECP2, MLKL, EPHA1, NME2, RFC5, H1-5, RIPOR1, HSP90AA1, YWHAE, GPAT2, HSP90AB1, ZFP41, WWP2, YWHAB, RPA1, AGT, EPS15L1, SYNE3, LTA4H, LYZ, THY1, NCOA3, ZNF226, MBD2, PDGFA, ANO2, ZPLD1, S100A8, NHSL1, FLRT3, ELANE, CLCN1, HSPA6, CLSTN1, LTF, NPC2, ST6GALNAC1, HK3, PREP, MNDA, PAPSS1, CRTAC1, VSTM2A, PGM2, KCNH7, ADAMTSL1, SF3A1, THEMIS2, MSL2, OMA1, HBG2, PCOLCE, SNX21, FBLN1, TRIM5, ELOVL2, JOSD1, SPOCK1, GLCE, DIP2A, KCNT1, SPOCK2, FBXO47, ITPRIPL2, TKT, MYL6, STARD13, RNF19A, PHF21B, DMBT1, NR1D2, CCDC82, GALNTL6, FAM171A2, DNAJC10, FAM117A, MAP3K14, CNTN1, WDR1, CYP4V2, C8B, VAT1, ARHGDIB, CLK1, C1QB, RGL2, BTBD2, LDHA, KCNRG, SFPQ, ZNF835, SLC4A9, PTGDS, TANGO6, TXN, TM9SF2, PGK1, APPBP2, NES, SALL1, SMAD9, NAA15, ARHGAP6, VASP, UBA6, SERPINF1, SORT1, NFKBIB, PLPPR3, TPI1, COL6A1, GPSM1, GATA5, SOBP
Column: 12035_2024_4366_MOESM1_ESM.xlsx-Table_1-CM_vs_ABM-Unnamed_9

Genes (1004): PFN1, MED1, FAM174A, POF1B, TRPA1, DKK3, AFAP1, CD5L, SPP1, FN1, CLK4, SHISA6, SKAP1, VGF, RYR2, NEO1, ITPRIPL2, CCN1, RAB17, MECP2, SYBU, SERPING1, MAS1L, TMEM132A, C8B, ZNF7, GM2A, IKBKE, LRRC8A, MAP3K14, GSAP, FBXL14, MAST3, PLIN2, CLCNKB, BLTP3A, TTC13, LIG1, TIGD4, SNX21, MEPE, FABP5, COL8A1, TFDP1, S100A11, MMP12, VWCE, KLK6, NAMPT, TFR2, LAS1L, IRF3, MAK16, CASK, FMNL2, LHX4, NME8, EEF1G, ANKMY1, PPP4R3B, NAP1L1, HP, NTMT2, GUCY2F, ZNF266, IGFBP2, ZBTB1, RSPH10B, GCA, WBP4, INTS6, NRCAM, PAPPA2, NR1D2, NOMO1, EPHA4, SELE, SOBP, C1QB, BECN1, STARD13, LARGE2, NES, ODAD3, MIF, LCN2, JCHAIN, SMO, KDM8, AEBP1, CYCS, VASP, POLG, KCTD19, H1-5, NCAN, SRPK2, REL, KLB, PIGO, CCDC14, FCGBP, SNED1, NUDT16, MYL12A, ZNF704, NISCH, KLHL5, CYP4V2, SMPD3, VWF, TALDO1, NID1, TECR, ZCCHC8, CIMAP2, CLEC16A, CD177, KCNH7, FGFR3, MFGE8, IL1R1, GALNTL6, CNTNAP1, HIC2, IER2, CHRNA2, ST6GALNAC1, EPHA1, C1orf94, C1S, STAT4, PDP2, ACMSD, RAB11FIP1, SF3A1, SYNE3, SALL1, IQCC, OMA1, TPI1, SELL, SUPV3L1, AZU1, CAPZA1, APOE, BIN3, APLP2, HSP90AB1, SEC24C, DCBLD2, CMPK2, ADAM22, HSP90B1, PUM3, TEX13C, CIB2, B4GAT1, OGN, MCAM, BORCS6, PCDHGA5, LRRC2, CTNNA2, ZNF792, SKIDA1, CLU, SPINT1, TLK1, ZNF71, KRIT1, NLRP2, MAP3K10, SSX2IP, WDR13, ARPC5, ARHGAP26, CD59, CACNA2D4, IFFO1, GLUD1, ATG2A, PCNX1, PAPLN, CYRIB, SND1, MALRD1, FLNA, INTS5, CHST11, CYP1A2, BEND4, HTT, SAMM50, LTF, UNC13A, SANBR, STK10, WFDC2, TIMP2, HCFC2, MYL6, DMBT1, PENK, NRDE2, NUF2, HDAC3, RNH1, POGLUT2, TTLL3, ZNF493, KARS1, OGFOD3, PHEX, MCOLN3, ZP1, ZC3H14, TAB2, ALK, PPFIA1, WDR93, RABL6, NPTXR, DSC3, BMP3, DAZAP1, CILK1, CDC16, PRDX5, EFHD2, KIAA0408, TRIP10, ERN1, FGG, ITGA2, HMGB1, DCAF11, PLCD1, VAT1, PDIA4, FBXO47, S100A9, CFL1, JOSD1, HSPE1, CADM2, ZNF140, KCNT1, PKM, KCNQ2, PLXDC2, MTMR1, TPM3, KDM4B, SERPINB10, TUBA1B, TBC1D12, MMP9, OXSR1, SIPA1L2, HACD3, ADAMTSL1, MCM5, ZYX, ARPC3, MIER1, ABCC6, ZNF787, CAB39, SLC4A9, MICU2, EPB41L1, COL4A1, TF, GATAD2A, DNAJC10, GDI2, SLC38A10, BCORL1, MRM3, NOP56, NFKBIB, GBA3, RORC, DNM2, TPST2, ANXA1, ELP1, GUCY1B1, NCKAP1L, FANCD2, WDR1, ANKEF1, BAHD1, H4C9, KCNS2, FRA10AC1, WDR19, NPAS3, SCG5, APBB1IP, DOK5, BMP1, RIPK1, CORO1A, CNNM4, PIWIL4, PRKCD, TTLL5, COPB2, CUZD1, ZNF548, FUBP1, CYFIP1, SERPINA3, MBD2, CHL1, MVP, TANGO6, MAT2B, CDR2, OPCML, TTC7B, PNLDC1, ELOVL2, LGALS1, GID8, NUP160, PRDM1, PRDX2, PGK1, LVRN, IP6K3, ZNF557, RIPOR1, ELANE, GTPBP4, GPRC6A, EIF2S3, FXR1, MMP8, INSRR, ENO1, WDR44, JPH1, GRB2, CHGA, WDR33, TNNI2, MIB1, IRS2, PGM2, ITGB2, HPR, NKX2-2, DGKA, CTSG, CAT, PGD, ZNF347, CSPG5, EPHB6, RHOBTB2, LCP1, PTGDS, PRICKLE2, TM9SF2, KPRP, ACSBG2, SLC26A5, PRICKLE3, CLIC1, RGL1, CPSF3, REPS1, ULK3, ARHGAP42, HSPA5, CAPN13, ANO2, CLEC4M, ADNP, TAGAP, AP4E1, CLTCL1, NTM, DDX51, RPLP2, CADM1, RETN, SERPINA7, CDKAL1, UBA6, G6PD, MAPK12, MNDA, DGKK, PTMA, FAM117B, FAM76B, CCDC6, GBP4, SLIT3, EXOC1, GATAD2B, NME2, C6, PRAMEF10, CCN3, TMEM121, NRIP1, HMGN2, SACK1H, PIK3IP1, PUS7, BCAS1, TXNRD1, TMC7, RGL2, LTA4H, APOD, PNKP, GRM1, PRTN3, AIG1, SCN4A, C1QTNF3, TCAIM, TYW1B, IGFBP6, PLBD1, BEND7, F3, NUP214, SMYD3, VLDLR, RHPN1, LDHB, ZNF749, TBC1D13, PSD2, ARHGEF7, PI16, CCDC80, FCN3, SERPINB1, SPARCL1, IGFBP4, ARMCX3, VSTM2A, LY6H, DCTPP1, CFTR, PAX6, KIFC3, CD44, ZXDC, PROCR, CRTAC1, PRNP, SCG3, IGF2, PEBP1, ADCY10, VCP, GPANK1, ARHGAP18, PDGFA, PPP1R26, SPHKAP, ARHGDIA, C6orf163, GTF2IRD2B, PRICKLE1, RBM11, EEF2, ITIH3, DSP, CLEC3B, PREP, SIRT3, HBG2, RELCH, ABCC9, BCL6B, GLI3, AGT, ERC2, SHLD2, CASP8, CDAN1, NCK2, PLEKHH3, SDF4, SPARC, BCAM, MLYCD, B4GALT5, MPZL3, ISLR, TKT, TXNL4B, RXRA, CLMN, CCDC102B, RBL2, BTBD2, CCDC82, HSP90AA1, SACK1A, PCCB, IL6, PDP1, LDLR, OPHN1, SERPIND1, GPC1, GRK2, FYN, TLNRD1, FAM3C, ZNF583, FCGR3A, SDAD1, PSMB8, GAPDH, PAQR9, KIAA1755, WWP2, EPHA7, CGREF1, CPB1, HSPA6, SLC2A11, CTU1, MTERF1, MBD4, MRTFB, TNFRSF8, PAM, RPA1, RHBDF1, HK3, SLC4A2, CDH13, IFI30, OSBPL1A, CAMP, SLC7A13, ACTN1, B2M, CRISP3, ZPLD1, CPN2, DDX17, TRAPPC8, ATP5F1A, APOL1, GABRE, GPI, PHF21B, PCK2, ENPP2, ZNF185, ALKBH1, TDP1, THOC7, DNAAF1, FBLN1, LAMP2, C1QC, DHRS7B, PLPPR3, BASP1, FAM171A2, COL6A1, THY1, ARPC4, HSPA8, ACSF3, SRPRA, SMAD9, FGA, CDH2, P4HB, AMPD2, ZNF835, SNX1, INO80D, RNF19A, YWHAE, RPRD1B, GRIN1, MMP2, NHSL1, USP22, GAD1, ACBD5, PHF20, AP3B2, DAB1, PGAM1, TIGD2, PRDX6, ITGAM, TKTL2, TRPC4, CD14, COL6A6, DHTKD1, NAA15, ZNF263, DUS4L, LGALS3BP, LDHA, CCDC38, CADM3, CD101, MAP2K7, EIF3J, SCN3A, EFHC1, PTDSS2, GLCE, DEFA3, LBP, TPTE, TPM4, WNT2, ARL6IP4, AK2, UGT2B17, C4A, SMARCE1, SH3BGRL, CCPG1, ARHGAP6, RYK, HNRNPC, SLC46A3, MLKL, ADAM20, SH3BGRL3, ZNF226, SCRG1, FAM117A, GLRB, PLK2, COL4A2, EZR, HMGB2, YWHAZ, RIC1, CSF2RB, LRP3, IQGAP1, METAP2, SLC34A3, UBXN7, CNDP1, ZNF232, PTCHD3, FARS2, LIG4, FSD2, RPP38, CAP1, MYH9, CPB2, BPI, ZNF710, HBA1, TUFM, KCTD16, CLSTN1, LRRC40, SAA4, ACTR2, GPSM1, ELP3, IGFBP7, ARG1, BTAF1, S100A12, ADGRL2, CFD, ETFDH, DCP2, CLCN1, DZIP3, SPRTN, LYZ, IKZF4, SLC14A2, MSN, PCARE, GOLM1, ANXA3, S100A6, YWHAG, BTBD1, NCOA3, SOD2, LMF2, GSE1, PKD2L1, LOC101059915, TXNDC11, SERPINB8, MMRN2, AP2B1, S100A8, ECRG4, RUNDC3B, ECM1, DCLRE1A, STXBP5, MYOT, APP, GSTO1, FGD4, SFPQ, RPAP2, ANKRD24, TTR, CFAP184, TRIM5, SERPINF1, ARID1B, CYP11B1, SEZ6L, MPO, RBP4, GASK1B, TAGLN2, RFC5, PCSK1N, TAS1R3, ZNF587, S100P, COL11A2, TONSL, OLFM4, COTL1, H3C14, KDM1B, FPGS, CNTN1, FAM120B, E2F8, ARCN1, MICAL1, KLHL1, ZFP41, APLP1, FHOD1, SLC4A5, VCAN, HDAC4, PTPRN, CPQ, NUTM2A, PRDX1, KLHL10, NCAM1, COL6A3, MSL2, SLC12A4, MYRIP, SLCO6A1, ARHGDIB, REV1, STAC, BCAN, ALDOA, PRDM8, EPS15L1, GPRASP3, ABCF2, APOB, RANBP1, LMAN2, SKIC2, CDH22, RECQL, SERPINA1, AIF1, SUSD4, MATN2, DACT2, FAM222B, PSMD12, CLK1, CARD14, SH3TC1, JADE2, GPAT2, FRMPD1, NDST2, STUB1, PAPSS1, DAG1, GCFC2, ANXA6, WNT7B, MMAA, CNTN4, ZNF839, SNTB1, MTMR2, PTPRN2, ACTN4, PDRG1, M1AP, COPS3, AXL, ITIH1, RC3H2, CNGA3, HDC, TEK, SPMIP10, CHI3L2, FOXQ1, NPAT, PPIA, NPHP4, KMO, PDILT, KAT5, URB2, TXLNB, KCP, DCTN1, GEMIN4, CADM4, SEPHS2, RNASE3, TRIM34, ZCCHC7, STARD6, KCNRG, SPATA20, EFEMP1, PNPO, CHGB, HDAC1, WWC3, GRIN3A, TRPV5, SPOCK1, STEAP4, HGFAC, ERVV-2, LRR1, AREL1, JMJD7, SORT1, HNRNPA1, PDE6B, LSP1, PNP, PDZRN4, ACTR3, CPE, MEIOC, PAPOLG, PUM1, CAPG, NELL2, PGLYRP1, KLC1, RPL3, COL1A1, APCDD1L, TIMP1, RUFY1, FRMD7, COP1, FAM120A, THEMIS2, HERC4, RIC8A, GAL3ST2, BCAR1, FBXW10B, UNC79, DCLK1, TUT1, VIT, NCAM2, RNASE1, GSN, POLB, ALDOC, PPIB, RLIG1, ARRB1, NSUN4, BBS10, GSTP1, CST3, CALB1, MCM3AP, MOCS1, KIF20A, SLC26A4, CALCOCO1, USP4, HPSE, LRBA, PIAS3, CYP7A1, ZNF160, MYOD1, NPDC1, S100A4, DEDD2, ADCY7, RTL10, BTBD17, TECPR2, ZNF619, C8G, PSMD3, ASGR2, FLRT3, PDIA3, L3MBTL1, RBM20, MRPL43, TM9SF4, SPOCK2, PCOLCE, LYNX1, PTPRO, XRCC1, KDM6B, RNPEP, LZTS2, KIAA1549, APPBP2, SCG2, TBC1D22A, RGPD2, DIP2A, GARIN3, ANTXR1, TXN, PPP6R1, SOD1, ERCC6L, ADM, LDB3, SCML2, VCPIP1, CD93, STK3, HKDC1, ATP2C2, LSAMP, EFR3B, STOX2, ZNF300, CSF1R, NPTX1, FERMT3, RBBP5, OIT3, FMN2, ITIH4, PTPRC, GATA5, MFSD6L, MYH7, UFL1, YWHAB, RASEF, TIAM1, NPC2, RNF212B, GTPBP8, SOD3, PLAUR, CANX, IQSEC3, HNRNPA2B1, MYT1, FBXL7, CST4, RALGAPA2, ZFP3, C4BPA, SIK3, KREMEN1, HSPA1A, WFIKKN2, SEPTIN9, BST1, ERAP2, ZNF519, SIRPA, FGB, PLXNA1
Column: 12035_2024_4366_MOESM1_ESM.xlsx-Table_1-CM_vs_ABM-Unnamed_11

Genes (160): LDLR, IGF2, KNG1, NPTXR, APOD, FGB, CFD, CTSD, TAC3, SERPINA7, MMP10, BASP1, FGA, MT3, ITIH1, HPX, ATP6AP1, SOD3, APOC2, ADIPOQ, TNFSF10, CHGB, TGOLN2, IGFBP2, SPON1, PSAP, CD14, ITIH4, PRNP, PRL, SCG2, MMP2, MB, APOA1, VEGFA, PTPRD, PLG, CXCL16, C3, ALB, PBXIP1, NRXN2, CADM3, VGF, GC, TF, MCAM, CNDP1, CP, CNTN1, FBLN1, NRXN1, LCAT, PPIB, CPE, L1CAM, SERPINF1, LTBP2, AMBP, SCG3, SERPINE1, ACTA2, APOC1, CCL16, B2M, TAC1, SPP1, GSN, CLEC3B, AFM, KRT9, ENO2, NPTX1, PPY, PGLYRP2, RBP4, SPOCK2, C5, NPTX2, SERPINC1, APLP1, C4A, APOH, C1QB, SEZ6L, INS, DCD, A2M, NRCAM, PCSK1N, IGFBP6, RNASE1, KLK6, PTGDS, HGF, EFEMP1, SERPINA3, CST3, NRGN, CNTN2, RETN, SMOC1, MDH1, C7, HRG, CD99, SPARC, C2, CLSTN1, NSG1, CLSTN3, PTPRN, CLU, ENPP2, DAG1, CHI3L1, SPARCL1, SST, NCAN, SPOCK1, NPDC1, VTN, NEGR1, SOD1, CHL1, A1BG, SERPINA1, IGFBP7, ITM2B, C6, GAP43, OGN, PAM, LYNX1, NFASC, SORT1, NBL1, CHGA, ITM2C, PENK, PKM, IGSF8, SCG5, CD40, ALDOA, AGT, GOT1, LRG1, NCAM1, AZGP1, HP, NRXN3, APOA2, APLP2, APOE, C1R, TTR, ORM1, CFB, APP
Column: 12035_2024_4366_MOESM1_ESM.xlsx-Table_2-AD_associated_proteins-AD-altered_proteins_obtained_from_a_metanalysis_study_by_Pedrero-Prieto_et_al_2020

Paper: PMC11772498
